Paper: PMC6985563
Source: Rummagene, which extracts columns of genes from supplementary tables. Genes are given as human symbols even where the study used another organism, and not in the table's order.

Column: Table_3.xlsx-Weight_5-Gene_s_Overlapped
Caption: Significant SNP in association analysis and QTL and genes overlapped  Click here for additional data file
Genes (20): ARHGEF4, BLTP1, DOCK11, FKBP5, KCNIP4, KDM6A, KMT2C, LYST, MAPK10, MEGF10, NPSR1, NTM, OCA2, PKHD1L1, R3HCC1L, ROBO2, SEM1, TNRC6B, UBR2, XKR4

Column: Table_5.xlsx-Sheet1-Gene
Caption: Associations identified in previous literature for significant SNP  Click here for additional data file
Genes (23): ADH4, ARHGEF4, BLTP1, DOCK11, FKBP5, KCNIP4, KCNK2, KDM6A, KMT2C, LYST, MAPK10, MEGF10, NPSR1, NTM, OCA2, PKHD1L1, PLA2G4A, R3HCC1L, ROBO2, SEM1, TNRC6B, UBR2, XKR4
